Source: Rummagene, which extracts columns of genes from supplementary tables. Genes are given as human symbols even where the study used another organism, and not in the table's order.

Genes (8): ANGPT1, DKK3, EFNB1, F2R, IGSF21, MEST, SALL4, SCG3
Column: 12920_2016_Article_196.nxml--Unnamed_0
Caption: for adenocarcinoma and squamous cell carcinoma and found different levels of SFRP1 expression (Table **3**)  Comparison of gene expression between resistant and non-resistant cell lines for adenocarcinoma and squamous cell carcinoma [65], and H3K9K14ac during treatment with an HDAC inhibitor for NSCLC cell lines [85]AdenocarcinomaSFRP1DKK3Squamous cell carcinomaHistone modification (H3K9K14ac)TACSTD1SALL4

Genes (9): ATP5MC2, CDH1, HOXA5, KIF1A, MACROH2A1, S100P, SLC16A12, SPINT2, TM4SF1
Column: 12920_2016_Article_196.nxml--Unnamed_5

Genes (9): ALDH3A1, DEFB1, EPB41L3, HMGA1, LAD1, LAMA1, PFKFB3, SRGN, UCHL1
Column: 12920_2016_Article_196.nxml--Unnamed_10

Paper: PMC4989892
